Paper: PMC11287875
Source: Rummagene, which extracts columns of genes from supplementary tables. Genes are given as human symbols even where the study used another organism, and not in the table's order.

Column: 13287_2024_Article_3843.nxml-Table_1-Gene
Genes (5): IRS1 IGF1R RUNX2 INSR BGLAP
